Paper: PMC9141522
Gene lists read by software from the paper's tables and supplementary files (Rummagene). Names were converted to human gene symbols, whatever the organism studied; row order is not kept.

Column: gels-08-00275.nxml--Gene
Caption: comparison Ct (2-ΔΔCt) method and standardized to GAPDH. Primer sequences used are listed in **Table 1**  Primers used for qRT-PCRGAPDHRUNX2OCNBMP2SOX9COLL2PPARγLPLC/EBPα
Genes (6): BGLAP, BMP2, GAPDH, LPL, RUNX2, SOX9
